Paper: PMC4308072
Source: Rummagene, which extracts columns of genes from supplementary tables. Genes are given as human symbols even where the study used another organism, and not in the table's order.

Column: pone.0116890.s001.pdf-0-Unnamed_0
Caption: the orchard sampled have recently been provided [10, 26] and also are included in **S1 Table**  Geographic coordinates, orchard management system, soil management, olive cultivar, abundance, Richness, Shannon, and Evenness diversity indexes and Plant-Parasitic Index (PPI) of the 92 olive orchards sampled.(PDF)  Click here for additional data file
Genes (19): FAU, HTR1E, PSMD1, RPS13, RPS15, RPS16, RPS17, RPS18, RPS19, RPS20, RPS21, RPS23, RPS24, RPS25, RPS26, RPS27, RPS28, RPS29, RPS5
